Paper: PMC11547225
Gene lists read by software from the paper's tables and supplementary files (Rummagene). Names were converted to human gene symbols, whatever the organism studied; row order is not kept.

Column: MOL2-18-2696.nxml-Table_2-Gene_symbol
Genes (9): CLHC1, JPH4, CBR1, PAPLN, NINJ2, ZNF718, CACNA1B, ERICH1, PRRT3
